Source: Rummagene, which extracts columns of genes from supplementary tables. Genes are given as human symbols even where the study used another organism, and not in the table's order.

Genes (6): C7, C3, C2, C6, C4A, C5
Column: 1472-6807-10-38.nxml--crystal
Caption: Crystallization was performed at **1**  Crystallization parameters for crystals C1 - C7C1C2C3C4C5C6C7

Paper: PMC2987813
